Source: Rummagene, which extracts columns of genes from supplementary tables. Genes are given as human symbols even where the study used another organism, and not in the table's order.

Genes (75): C14orf180, IL17RD, CREB5, TMOD1, GBA1, RBPJ, TYRP1, RIIAD1, TNR, AMPD2, EEIG1, HS6ST2, CUX1, DNAJB5, SCN9A, CISD3, LRRFIP1, DMRTA2, ANKRD60, GPR39, BMPR1B, GNAQ, CACNG1, TBC1D9, HDGF, RBM20, UBE2U, RARG, CHD9, ZFAND3, PCSK2, GJA10, SMPX, CPA1, GADD45A, MYT1L, NTS, GRHL2, RGS3, TRAF3IP2, EFNA5, RBMS3, CACNA2D1, KMT2E, CDC42EP3, NPY, ANO5, LYN, CHRM3, CMKLR2, ARHGEF28, NPIPA7, PMFBP1, EGLN3, MAP3K1, HS3ST2, FAM219A, MAD1L1, SETBP1, PARD3, SERF1A, LMNA, HDAC9, SLC10A4, CROCC, ABLIM2, ACOT11, PTN, PHYHIP, CORO2A, UBL4B, HSPB1, CHRM2, ABHD5, ENOX1
Column: mmc2.pdf-39-MIAT
Caption: Multimedia component 2

Genes (79): ASTN2, GHR, KLHDC8A, RGP1, DIABLO, CFAP20, SCD, NRSN1, NES, CLSTN2, ASPH, TRIM2, SLC24A2, H4C11, MEIS2, ENO4, CADPS, DPYSL2, SCML4, NTMT1, PRR16, MBNL2, ZFHX3, EBF1, DACH1, KRT80, EYA1, CCDC182, PMP2, NRIP1, IGFBPL1, ACLY, MAB21L2, ACOT12, SSBP2, TMEM132D, PANK3, RPS23, PDZRN3, MEGF9, BCL2, NEUROG2, PGAP1, CALM2, KCTD16, MRPS23, MACROD1, SEMA6D, KIF26B, PDE8B, ZNF704, FMN1, RASA4, ACSL1, KIF26A, SLC2A1, ZNF423, TBX4, PMEPA1, COL21A1, SCARB2, ATP2B4, SLC28A3, MAPKAP1, NFE2L1, TNS1, TPK1, THADA, POFUT3, ROR1, NFIB, DCP2, NDUFAF2, LRRC30, TMOD1, STAC, GALNT17, ZNF486, CLDN20
Column: mmc2.pdf-40-TBX2-AS1
Caption: Multimedia component 2

Genes (80): HS3ST2, ACVRL1, GHRH, PRDM14, MFAP4, SPEG, SEMA6D, PLXNA2, SEMA4B, TRIM2, RIMS2, ETAA1, KCND2, NDRG1, CTIF, MAGI3, BOD1, SYN3, YIPF5, AKAP6, ITGA1, LIN28B, NCAM2, TULP4, LBR, AQP1, DCLK2, SRRM3, SYNGAP1, KIAA1958, TEAD1, LPAR1, TMEM196, STMN4, ZFAND3, TWIST1, HPGDS, DPYS, GDF6, DGKB, ZBTB18, PCDH1, LIMS1, MCTP1, ARL4C, SEZ6L, NEK1, SPOCK1, PDGFRB, ATP1B1, GALNT2, MAML3, SRCIN1, VPS13D, PRSS12, ADGRB2, ANKRD46, PDE4B, RYBP, TLX3, PKIA, SHQ1, CSMD1, PRAG1, PTPRC, CTNNBL1, DUSP4, KICS2, MAP3K14, HDGFL1, C1D, GFRA1, CLIP4, AGER, KIAA0040, TCF4, KCNAB2, NFIB, SV2C, DDIT4
Column: mmc2.pdf-41-NEUROD4
Caption: Multimedia component 2

Genes (67): TIMP2, MXRA7, UMAD1, NBEA, MGST2, FNDC3B, CYTH1, H2BC14, TDRD15, PRCD, HGF, H2BC3, ALK, CLIP4, COPZ2, RBFOX2, TBX3, TSPAN18, RGS5, FLRT1, GATA3, ZFHX3, UNC5C, FAM163A, NPPB, PPP2R5C, ELAVL4, PFN4, KIF26A, SLC3A2, NARS2, DDX1, LYPD1, PGPEP1, IRF2BPL, DNAJB8, LDAH, NBAS, CLPB, WDR25, FAM228B, RIMBP2, SYNPO2, PIK3R1, PRSS12, FLAD1, ZMIZ1, MAB21L2, NRP2, PLB1, KHDRBS3, HS1BP3, RPP25L, LRRC23, PIP5KL1, DPYSL2, DMAC1, CIC, ARL4C, HOXD9, TCF4, STRA6, HEXIM1, CREB1, CPLANE2, RARA, NFIB
Column: mmc2.pdf-42-GRK5
Caption: Multimedia component 2

Genes (87): MAZ, ACTN1, DPAGT1, OTULINL, CHD2, SSBP2, ATP1A3, CTBP2, ELAVL4, TWIST1, NOL4L, KCNQ2, CCDC85C, KANSL1, KIF21A, IGSF9B, DCLK1, NCOR2, SH2D6, EYA1, UNC5A, CCDC167, RFTN1, AP1G2, CISD3, POPDC2, SKIDA1, MED27, CDC42SE1, ZBTB38, AGAP4, MYRF, ALDH1B1, ACVRL1, PROX1, APOLD1, HEXIM1, MFAP4, KLF7, CXXC5, TFAP2B, INPPL1, GPR137, GNAS, CREB3L4, GBA1, NR1D1, ASPSCR1, NBAS, RPH3A, TRIM7, DDIT4, NSG2, NPRL2, PCDHAC2, ARL4D, TTC8, TUBB2B, PIK3R1, PSMB5, SAMD14, GALNT6, PCDH1, KRT19, TOB1, MAP7, MAPK8IP1, CHRNB4, CDC42EP4, DMRTB1, HSP90AB1, ITPR1, LMO1, CADM1, TEAD1, H3C12, RBMS3, ARHGEF2, CELF3, NRP2, ARHGAP23, MYT1L, LMNA, RHOU, CHGA, MCC, CCND1
Column: mmc2.pdf-43-PHOX2B
Caption: Multimedia component 2

Genes (75): CHRNA3, MGST2, CHRNA7, HOXD11, CACNA2D1, DBN1, MARCKS, MMP28, CLASP2, ZNF580, CADM1, KLK2, VEZF1, BCAR3, SLC30A10, CTNNB1, HOXC4, CCDC33, WDR25, BMF, LRRC4C, PAX3, TNRC6B, TRAK1, DMRTB1, MRPL24, HAND2, ZNF608, DLC1, HS6ST1, ZNF574, ZMIZ1, MTCL1, FMN1, PRELID3B, DSCAML1, CHAT, NES, STMN4, RPL27A, CLPB, EDN3, PDCD6IP, TCF4, NARS2, KANK4, RIMBP2, BRD2, COLEC12, DDX18, TRIB3, ARAP3, PPIL1, PTPRE, TTC8, KIF26A, C22orf39, ELAVL4, SYNPO, FTH1, GRIA2, CCDC182, CHGA, PNPLA2, GARNL3, FAM163A, CDKN2C, RORA, CDK5RAP3, DNASE1L1, TEAD1, PRKCE, GPR68, LUC7L3, CASP3
Column: mmc2.pdf-45-PSAP
Caption: Multimedia component 2

Genes (68): SMCO4, POPDC2, ANKRD60, PLD5, PDCD6IP, SLC10A4, RFC3, ANK2, KIF26B, LMNA, NARS2, TSPAN18, CLSTN2, TSPAN9, PRCD, PRSS12, IRF2BPL, CYB561D2, LRRN2, CYRIA, MTSS1, ZNF831, CDKN2C, FOXN3, PRKD1, CABLES1, EML6, GPR22, CEP44, RBKS, CDC42EP3, IER5, BEND5, DLG2, PDIA5, SCHIP1, PDE4B, PLCB4, C14orf180, CBLB, CCDC182, KIAA1549, MFHAS1, PKIA, OTULINL, CREB1, TMEM132E, ASTN2, G2E3, PIK3R1, FAM184A, KCNH1, SUGCT, UNC5C, RBFOX2, PPP1R12B, FIGNL1, DCLK1, MBNL2, ELAVL4, FAM78B, MAB21L2, PRDM1, AKAP13, IL17RD, CYB561, KRTAP19-8, DHFR2
Column: mmc2.pdf-46-LMX1B
Caption: Multimedia component 2

Genes (78): HOXC4, MCFD2, CTNNBL1, RIMBP2, ARHGEF17, PPP6R3, ENG, TTC8, ARHGAP24, KCNJ2, MGST2, ALCAM, LYN, SCHIP1, WDR25, CYRIA, DLK1, EGFR, LMX1B, KIF21A, CCDC33, RXRA, IRF2BPL, MAB21L2, PCDH1, DDIT4, DNAJB8, HPCAL1, PTMA, RBMS3, WFIKKN1, FAM163B, KCNK3, CALM2, MRPL24, SYNPO2, NOS1AP, CYB561, TCF7L2, NBEA, CYB561D2, CACNA2D1, CXXC5, GMPPA, MTUS1, CAMK4, FSCN1, MTSS1, H4C7, CRBN, INSM2, NRCAM, PDE4D, SYT1, NEFL, KIF26A, FAM163A, ARHGEF3, NCOR2, ZFPM2, CCDC85C, ZNF704, ASTN2, CLSTN2, PPP2R5C, C1QL1, USH2A, SEMA5B, TCFL5, GDPD5, VAV2, SLC26A5, ZMIZ1, ANK2, CLPB, PDLIM7, ABCB8, FAM222A
Column: mmc2.pdf-47-LOC100192426
Caption: Multimedia component 2

Genes (94): MEIS2, IGFBP2, OLFM1, CBARP, RTN4R, LPIN1, PLXND1, ODAD4, DAPK1, GMPR, NDRG4, PLXNA1, SPEF1, RGS3, DOK4, FYN, NOX3, OTULINL, FLRT1, LYL1, HAND1, UNC5C, NCS1, TRIM8, COLEC11, CNTFR, SHB, S100A6, RARA, RPL29, MTSS2, RERG, SP1, ABHD17A, CDC42EP4, TOB2, TMEM108, LRRFIP1, CDK6, LRCH1, MAFF, SLC38A10, CHGA, HAND2, SPSB4, FGL1, TWIST1, AFF1, FAM167A, TOB1, RALGDS, MAP7, OSBPL3, TOX, SYNPO, NR1D1, IGSF9B, ESRRG, NSG2, MTA1, CEP164, PRRT4, CHSY1, TRIM7, SCAMP5, CYRIB, CIC, AVPR2, PRKCE, LRRC23, PEAR1, MAD1L1, FERMT2, PRCD, HDAC9, MAGEF1, ENTPD2, MAB21L2, MXRA7, TTYH3, ZFP36L2, ROR2, GAMT, CHRNB4, TCF4, ZNF598, GATA3, CACNG4, DPYSL2, SULF2, CCDC190, RBFOX2, ADORA2A, LMNA
Column: mmc2.pdf-48-SERINC5
Caption: Multimedia component 2

Genes (88): FAR2, INPPL1, C1QTNF5, LFNG, PRKCE, MKNK2, PSAP, NAIF1, DAB2IP, PTK7, POC5, ACBD4, SAMD14, ARAP1, POPDC2, RAB26, ANKRD13D, SREBF2, MAGI3, SLC18A1, DCSTAMP, U2AF2, EBF1, TCF12, ZNF608, TRAPPC9, SLC19A1, RIMS2, ACVRL1, CMKLR1, FAM131A, CPLX3, IL7, EML6, GSTM4, RIN1, HSP90AB1, SEMA4B, GADD45GIP1, REEP3, NOL3, MLLT10, WDR20, UNC13D, TMEM100, SEC24D, SORCS1, TACC2, UNC5C, CUEDC1, CLMP, ST3GAL4, EML4, IER2, CHD2, PSMB5, C16orf95, MYO18B, SLC39A1, PDIA5, MC1R, CRYBA2, ASB6, MAN1A1, ABLIM1, CORO1C, FAIM2, KLHL29, CLSTN2, ANXA2, CDC42EP3, AMBP, NR4A1, IFFO1, ZNF217, ZFPM2, FBXW5, LSM4, PDE4D, EPHB3, RUFY4, ID3, FOXN3, SLC6A2, CALM1, DUSP4, KIAA1614, KIF26B
Column: mmc2.pdf-50-PDE2A
Caption: Multimedia component 2

Genes (86): DAD1, PLEKHG3, PLCB1, SMAD6, SURF2, PNPLA2, PRKCE, ZNF423, XRCC3, CPNE8, PIF1, HNRNPL, HS3ST2, LDB3, SSH1, DPYSL3, ITPR1, SLC75A1, EFEMP2, CPLX2, RAD9A, CORO2A, ARHGAP42, DPAGT1, E4F1, ASS1, CBR4, THSD7A, ANK2, POLR3H, EDIL3, RASA2, PIM3, SSR4, PLCB3, CHST3, BICD1, HAUS7, TSHZ2, CEBPG, BGLAP, SRGAP1, EGLN3, MUC1, SMAD9, SUMF2, TSPAN18, BEGAIN, ROR2, IGF2BP3, TOP1, LARP1, SLC22A4, TNRC18, CRCP, C14orf132, BARHL1, ANKRD40, TMEM18, SH3TC1, CCNJL, ANO6, CCND1, B4GALT5, DCLK1, G6PC3, GALNT2, CENPM, PPP4C, TBX3, DHFR2, ADAMTS3, H3C12, CCDC167, BCAT1, THAP2, B4GALT3, NECAB3, SCD, LINGO1, ZDHHC8, CHST15, DBP, LRRN2, PPP1R12B, CBX5
Column: mmc2.pdf-51-MIR4466
Caption: Multimedia component 2

Genes (98): PSD, UNC5B, HDAC10, KRT80, FAXDC2, ZNF423, KIAA0930, ATP2C1, MCHR1, BCAR1, MCM7, PTMS, LGALS3BP, RAPGEF5, GATA4, PIK3R1, MOK, C8orf48, PLCB4, EXOSC4, TXNIP, MAPK8IP1, PGC, KIF26B, ST3GAL4, WNT11, WNT10A, NARS2, NUMB, VAMP3, ITGA9, DCAF7, DLC1, SH3GL1, IL11RA, TLX3, TSPAN9, GARNL3, ADGRA2, ZFAND3, PTPA, PKM, IQSEC1, DDR2, PTCH1, PHLDB1, STMN2, PMFBP1, PKHD1, BRF1, TRAM2, TPRG1, FAM107B, MED26, CALML4, TFAP2B, CORO2B, PLEC, NDUFS8, RHOU, PHGR1, ARC, NDST1, KIAA1549, SS18L1, SOCS1, SH2B3, NFKBIA, VEGFA, KCNIP4, C2CD4A, ANKRD55, CDKN1B, FAAP20, RAB39A, BFSP2, SGCE, ICA1, CD63, UBAC1, RSRC1, MAP2, CARD19, PDZD7, BAHD1, JUP, MGAT5B, RBM20, EYA1, BRD4, GNA14, MAP6, PRRC2B, BCOR, ZNF775, MMD, CDC42SE1, GTF2IRD1
Column: mmc2.pdf-52-DENND1B
Caption: Multimedia component 2

Genes (91): FOXO6, RPS19BP1, ELN, TSPAN18, EYA4, PKMYT1, PLEKHG5, PPARGC1B, HEYL, MLXIP, LDB1, AOPEP, FASN, FGD2, RAB35, RBM38, MGAT5, LPAR5, LRRC20, PKDCC, SKP2, STARD13, JMJD1C, ADRA2C, ZMIZ1, HSPB8, PCK2, DCP2, ADGRB1, ELK3, ACOT7, CBR4, SRP9, MGST2, OMP, GRIA4, KDM6B, FAM107B, MTCL2, MCFD2, CIZ1, TMEM208, ADORA1, MRC2, CCDC33, ZBTB25, CISD3, RFX1, ENPP2, CPEB2, MLLT6, H2AC8, TRIOBP, USP10, LRRN3, DVL2, FAR2, H2BC15, SH2D6, KDM4B, SIL1, QDPR, HK1, ZNF276, ABHD2, FAAP100, CREB1, GRK3, GALNT6, LHFPL7, BOD1, GIGYF1, SEC14L1, SRRT, USP20, PLXNB2, POLDIP3, TNRC6B, PITPNB, MEF2D, HES1, MRPL23, SLC6A6, ADAP1, MCC, SFMBT2, FOXK1, TRIO, TMT1A, BAZ2A, TBX20
Column: mmc2.pdf-54-LINC00163
Caption: Multimedia component 2

Genes (75): RPL29, ESRRG, RBFOX2, UNC5A, CYB561, PLXNA2, KCNH2, DCLK1, CCDC182, PRRT4, MEIS2, TOB1, SYNPO2, ASIC4, FAM163B, LMNA, PRCD, UNC5C, LYN, NOL4L, RARA, LMO1, TTC8, CACNG4, SFMBT2, ZNF704, GSE1, HDAC9, CHRNB4, ALK, KIF26A, IRF2BPL, MVK, CYB561D2, FLAD1, LMX1B, ZNF423, ICA1, CCDC190, FAM222A, FSCN1, TCF4, CEP295NL, VAV2, PHOX2A, RPH3A, HHAT, EEFSEC, CYTH1, DNAJB8, FAM163A, SCHIP1, CLIP4, TFAP2B, GPR137, H2BC3, TSPAN18, NFIB, GATA3, PROX1, ID3, TBX3, EPAS1, RIMBP2, OTULINL, TWIST1, SSH2, RBMS3, HDGF, NBEA, FAM167A, ITPR1, SYNPO, WDR25, DOK4
Column: mmc2.pdf-55-UNC5B-AS1
Caption: Multimedia component 2

Genes (73): SSUH2, LMBR1, COLEC11, ARVCF, IGSF9B, NRCAM, IL17RD, PCDH1, ALK, CACNA2D1, LYL1, PXDN, IGFBP4, CHRM2, TTC8, MEIS2, MYO18B, POPDC2, LRRC23, MXRA7, HMBOX1, PTGIR, H4C9, KHK, KIF26A, SPMIP6, CDON, MYT1L, CCND1, NCOR2, HAND1, WDR20, KIF21A, EML4, RHOU, FAM107B, ADGRB2, SREBF1, ELAVL4, CDC42EP3, EIPR1, C14orf132, VAMP3, NSG2, BET1, CIC, PGAP1, KIF26B, SKIDA1, LRCH1, MAML3, IGF2BP3, MGAT5, BEGAIN, TLX2, KRT80, CLIP4, CREB3L4, ZFHX3, JUNB, CHD9, CRYBA2, URI1, LSM4, ZCCHC14, CIRBP, CRCP, PNPLA2, NARS2, FZD7, SIX3, CBFA2T2, RNF150
Column: mmc2.pdf-56-CDC42EP4
Caption: Multimedia component 2

Genes (82): LRRN3, HSP90AB1, SLC2A1, BCOR, SHF, PLEKHA6, MFAP4, IL7, ELAVL4, PPP1R9B, VAMP3, RFTN1, NEFL, H2AC21, ZNF423, NES, MMAB, GOLT1A, CELF4, GADD45GIP1, NARS2, MSI2, RAMP1, ZNF608, INSM2, LRRC8C, ABCB8, KRT19, TRIM8, POC5, SLC6A2, TWIST1, TUB, CDC42SE1, HEYL, PLD5, ACVR1B, RBMS3, RALGDS, TTYH3, CAPG, ARK2C, INPPL1, IL19, SSBP2, TOX2, AOPEP, MTSS2, ADCYAP1R1, MAZ, SACK1D, TNRC18, PDE4B, NPY, CXCR4, SRC, EEIG1, NCS1, ADAM22, CRACD, C6, PDGFRB, NRCAM, SMAD7, GAL, CNTN1, TAS1R2, DUSP4, PKHD1, DMRTA2, LINGO4, IER5, PCDHAC2, PCDHGC5, ACTN1, HDAC9, PLEKHG5, CDK6, ABHD5, DNAJB12, LAPTM4A, DBN1
Column: mmc2.pdf-57-PARTICL
Caption: Multimedia component 2

Genes (84): WNK2, HEXIM1, H1-6, ALDH1A3, CLDN20, GSTM4, DBP, FBLN2, PLXNA2, PRKCA, TDRD15, RAI1, LDB1, MRPL23, TUBB2B, PKHD1, ADAMTS14, NEK8, SRRM3, TCF4, EPHB3, DCAKD, RNLS, KIAA1614, TEAD1, ADAM12, TBC1D24, CFAP20DC, FMN1, RGS9, DCXR, CTBP2, MAML3, CRIP2, PPP2R5C, TLE3, ANKRD55, SOX4, MYO18B, ARHGEF17, LRGUK, ICA1, SATB1, VAMP3, DKK3, PCOLCE, PMM2, CDC25B, RHOT2, SRRM4, ENTPD2, NAT9, KCNQ2, CELF3, UBE2U, CBX8, ZNF580, CACNG1, BUD13, REEP3, PHOX2B, CLPB, LRRC55, IRS2, PRSS35, SGIP1, SCGB1A1, MTX1, NOL3, HPCAL1, NFIC, TUBA1C, CROCC, MGLL, RD3, HDGFL1, IER2, CMKLR1, MCC, RWDD3, ELN, STMN2, NECAB3, TMCO5A
Column: mmc2.pdf-58-CCDC85C
Caption: Multimedia component 2

Genes (85): CACNA2D1, SMAD7, GIGYF1, TMEM229A, ABHD2, ADAMTS2, CHGA, LRFN2, MSI2, GALK1, LAMA5, ZFP36L2, DPAGT1, ADGRL2, KLLN, WDR6, DNMT3A, ZNF358, INSIG1, DPT, PSD, NPTX2, LIMD2, NOL8, RUFY4, PSMC5, CPQ, HAUS7, CACNA1G, CD34, RXRA, SCOC, ZMYND8, PIK3R1, BUD13, DUSP16, CHRNA3, DUSP6, CREB1, SLIT1, PMFBP1, NTMT1, FIZ1, CAPS, PTCH1, CACNG1, CHST15, ANTKMT, ADAMTS4, IQSEC1, MTA2, DCTD, ADGRA2, STX2, HPCAL1, STMN2, EFNA5, BMPR1B, VAMP3, RBMS1, ICA1, LFNG, CADM1, PTEN, PDE3A, SHISA3, LRP8, KMT2E, MAP7, ZNF608, UBE2D4, UMAD1, RIN1, CBX5, PLEKHH3, NFIB, LRRTM2, CIROZ, SHD, CALM2, ACOT11, AP1G2, CEP164, SLC50A1, NDFIP1
Column: mmc2.pdf-59-BDKRB1
Caption: Multimedia component 2

Genes (84): CD63, ZNF536, GIT1, NRSN1, MSRB2, SPSB4, PTK7, PBX3, MRPL53, ABCC3, GNAS, AUTS2, CADM2, EIF2B4, SMIM24, GPR84, DHRS12, BBC3, METTL14, CSNK1D, SMYD3, COL9A3, IL11RA, GDF15, CHRM2, ARHGDIA, PRMT1, TOX, MAP3K1, MKNK2, SUGCT, SAMD11, SLC33A2, SMARCD3, CHRM1, RNF151, TMOD1, GHRH, S100A6, NEFL, TCF7, CAMK2N1, SOX11, BAIAP2, KDM6B, RPL41, BUD13, EGFR, RASL11B, MEPCE, CHD3, LAMTOR1, ZNF775, FHIP1A, ADAMTS9, SSBP4, RARG, PCYT2, EIF4A1, RCC1, HSPB1, CEBPG, STAC, RBP1, CHSY1, SPEN, LRRFIP1, CCR7, KLF16, SLC25A51, AGAP3, C14orf180, CNIH2, C11orf98, ATP1B1, ITGA9, ITM2C, PEPD, BOC, FADS1, FLRT1, FASN, ASTN2, PPOX
Column: mmc2.pdf-60-TOB1
Caption: Multimedia component 2

Genes (83): FIGN, PYY, KIF21A, KRTAP19-8, PLPPR4, SLC39A14, NECAB3, NBEA, LRRN2, EML5, EYA1, SKIDA1, MYCN, ZNF771, RNF225, BMPR1B, LHFPL2, STRA6, CDKN2C, ZC3H4, VAV2, RHBG, PDE4D, TTC8, TBC1D9, JARID2, HDGF, TMEM18, GRK3, ADORA2A, PTMS, CDK6, NYAP2, TLX2, TMEM222, CACNA2D2, FBXW8, GALNT6, ATP1A3, VEGFD, CLK3, FAM20B, BMP7, SLC3A2, FSCN1, SULF2, DOK4, RIMBP2, NCS1, CHRNB4, ZMIZ1, NHERF2, MMD, SMYD3, TESC, HAND1, ABAT, TTI1, NBAS, C1QL1, DDX1, H3C4, YKT6, SMAD9, UNC5B, CDPF1, TLCD1, SURF1, GATA3, FBXO31, MRM1, GSE1, RPP25L, PIPOX, CD9, GNA14, GFRA2, NCOR2, NOL4L, TWIST1, CLPB, MAD1L1, NCAM1
Column: mmc2.pdf-61-DLG1
Caption: Multimedia component 2

Genes (82): GRK5, TUBA1C, FBP1, PLCB3, ENO3, CDC42SE1, IGF2BP1, NDRG4, NCOR2, ARVCF, ID3, DCLK1, C14orf132, MCC, H2BC3, ZFHX3, TLE3, LMNA, GLI2, CD180, DOK2, VWF, CREB3L4, GALNT2, PSMB5, UNC5C, LYN, SYN2, PEMT, CLIP4, SYTL3, TBX4, PHOX2B, PCDH1, CCDC190, MLF2, ASPSCR1, MXRA7, GPR19, ZMYND8, SHC1, RUFY4, INSM2, PDZD7, PHOX2A, IRF2BPL, ABCC8, DNAJB12, H3C12, FAIM2, ATP6V0C, ALK, MEIS2, SCGB1A1, CEP295NL, HAND2, GIT1, MIDN, SV2A, RCOR2, FAM163A, ARHGEF28, NARS2, MMD, ACVRL1, RARA, ZNF217, NOS3, SAMD11, RPS21, SATB1, CELF3, TEAD1, WDR90, MCHR1, PCM1, PNPLA2, CDC25B, H4C11, DNAJB8, MGST2, ELAVL4
Column: mmc2.pdf-62-MAZ
Caption: Multimedia component 2

Genes (78): LDB1, MTA2, MC1R, LRRN3, DDIT4, NES, EPAS1, ABCA4, TAS1R2, KDM6B, FADS2, CXXC5, RHOBTB1, CNTN1, FAM167A, NAIF1, SPIRE2, RAMP1, SHD, EYA4, TNRC18, MSL1, JUNB, RAI1, LIFR, HSD17B1, CHST15, NAB2, RSPRY1, ADAMTS2, RNF182, EEIG1, DCP2, FAM184A, RBMS1, IGF2BP3, ANTKMT, RALGDS, ZCCHC3, CIC, CSGALNACT1, SMCO4, TOM1L2, CD63, ATP1A1, PLEKHH3, SYT1, PXN, DST, CRB2, SYNPO2, RBFOX2, CBX5, ZNF608, TRIM8, TBX3, CDC42EP4, C1orf54, EYA1, HSP90AB1, ZBTB7B, GAL, PARD3B, PYGB, PSAP, MBNL2, EGFR, GDF6, IRF2BP2, DHX35, SH2D6, CCND1, ASCL1, FOXN3, UCKL1, OPRD1, AHNAK, ITPR1
Column: mmc2.pdf-63-ZNF423
Caption: Multimedia component 2

Genes (70): DOK4, ID3, FAM163A, GALNT6, NTRK1, HDAC9, TTC8, BAIAP2, ICA1, CD9, CHRNB4, SYT1, ZMIZ1, SH3BP1, NCOR2, CHRM1, CDK6, DLGAP1, CYRIA, CLPB, EFEMP2, DCAKD, MEIS2, TBC1D10B, ASCL1, ADAMTSL1, FGL1, LRRC23, OLFM1, NCS1, MYCN, HAND2, MRC2, TTI1, RCC1, MXRA7, DLK1, MARCKS, NOTUM, DDX1, GSE1, SMAD9, KIF21A, CDK5RAP3, SRC, ZNF217, RARA, UNC5C, PRCD, CCDC33, NBEA, TWIST1, TLX2, CPNE8, PHOX2B, NOL3, JARID2, NAGS, ACVRL1, CD7, NBAS, TIMP2, MBNL2, RMDN3, GATA3, SEC63, TBX3, CNTN1, MYT1, TOB1
Column: mmc2.pdf-64-MCM3
Caption: Multimedia component 2

Genes (79): SATB1, AKNAD1, CHD2, TESC, ELAVL4, CXXC5, ZNF804A, HEXIM1, PIP5KL1, RHOU, MMD, SMIM20, MTUS1, MGST2, EYA4, ATP5F1D, PRMT3, E2F1, CDC25B, CDC42EP4, NFIB, ZMYND8, TUBA1C, TEAD1, MYO18A, FAM167A, NXPH1, BICD1, DCLK1, RIMBP2, MAB21L2, H2BC14, DOK2, FAIM2, VWF, TOB1, ARL4D, DNAJB12, PPP1R9B, KLF7, RSPRY1, SYT1, PPIF, VAV2, SKIDA1, HSP90AB1, MAZ, RNF182, TWIST1, ATOH8, RPA3, KIF26A, IRF2BPL, ZNF608, ALK, HDGF, ASCL1, BMP7, SULF2, C14orf132, LYN, SPSB4, TCF4, DLGAP1, ZNF598, GFRA2, NRIP1, ARVCF, PNPLA2, ACY1, ADAMTSL2, FIGN, PTMA, SYTL3, NDRG4, CHD7, EPHA7, VEGFD, NACC2
Column: mmc2.pdf-65-NFIB
Caption: Multimedia component 2

Genes (75): MAB21L1, NEK7, CDKN1B, FAM184A, STAMBPL1, DLG1, DCP2, PSAP, ATF7IP, AHDC1, PLCB3, HAND1, CDC42EP4, RUNX1T1, CACNA2D1, RNF208, TSSC4, DACH1, KANK4, SCG2, H3C12, TOM1L2, NYAP2, CREB3L4, VAV2, RIIAD1, ZFHX3, LAG3, SH2D6, IGF2BP3, TYRP1, LRRN2, KIF26A, HDAC5, KCNH2, MCHR1, CDC42SE1, RBMS1, DCN, TP73, CDC42EP3, PLD5, LUC7L3, LSM4, LRRN3, HDAC9, CBX8, GREB1L, GAP43, RPS21, FOXO6, H4C2, GALNT2, SAMD11, ADCYAP1, DNAJB8, TOX, NSG2, IFFO1, SORCS1, C1D, CRYBA2, FSCN1, RAB34, SV2A, ATP1A1, KLHL13, EEF1A2, ARHGEF28, RPL38, CBX5, RALGDS, PCDH1, SMAD9, MCRIP1
Column: mmc2.pdf-66-CASC17
Caption: Multimedia component 2

Genes (79): CREB1, LMO1, UNC5C, FAM163A, PCDHGC5, SLC30A10, CCDC190, PCDH1, ASTN2, MRGBP, CEP164, CCND1, TBX3, ALK, ZBTB18, ANKRD60, MCFD2, MGST2, CEBPG, CMKLR1, GATA3, GAB2, HOXC4, RFTN1, RARA, TCF4, SCHIP1, NCOR2, FAM163B, WDR25, CHGA, ADAMTS9, DNAJB8, TH, ELAVL4, CHRNB4, TNRC18, MAB21L2, CLIP4, MRPL33, NOL3, INSM2, PLXNA2, PNPLA2, CYB561, NBEA, CHST15, FANCA, PRDM11, BAIAP2, PLEKHA6, KRT80, TOB1, ANTKMT, AOPEP, MRPL23, LMX1B, MC1R, RIMBP2, GNB3, SACK1D, CLPB, HIC1, RET, CDK5RAP3, HS6ST1, VSTM2L, CBLB, PIM1, GALNT6, IGF2BP1, KIF26A, H4C5, MVK, ZMIZ1, FAM222A, CCDC33, EPAS1, TTC8
Column: mmc2.pdf-67-HIST1H4I
Caption: Multimedia component 2

Genes (82): H2BC3, PHOX2B, TIMP3, TBX4, DPYSL3, KLF7, MSI2, LRRC55, SCGB1A1, OAT, NEUROG2, UBL4B, GAL, C1QL1, KIF26A, H4C11, TWIST1, NARS2, NYAP2, HHAT, CIRBP, MBL2, FAM174B, TSPAN18, FOXN3, APCDD1L, ALDH1A3, ELAVL4, BORCS6, ICA1, TCF4, ROBO2, CRCP, SH3BP4, GNG11, RAMP1, CCDC85C, CHST15, MED27, CNTFR, ATP8A1, LYN, IRF2BPL, PPP2R5C, HDAC9, RPH3A, MCC, SLC6A17, BMP7, PDE4B, MEIS2, BMPR1B, ALX3, PLCB3, CELF4, H3C12, CDK6, CXXC5, RGS5, RTL5, ASS1, PRCD, TLX2, SRC, ITPR1, GRK5, TTC8, USH1C, DUSP6, CACNG4, C14orf132, CHRM1, ZNF704, RBFOX2, NCOR2, TFAP2B, HSPB8, SGIP1, ABTB3, DCLK1, SSBP3, EFNA5
Column: mmc2.pdf-68-TMEM132D
Caption: Multimedia component 2

Genes (81): CREB3L4, SLC30A10, FAM167A, CRYBA2, KCNJ11, CHST8, MBNL2, MYT1L, CDC25B, SLC10A4, TBX3, CCDC182, PRRT4, GHRH, FMN1, DKK3, ARHGAP22, PSMB5, MCHR1, HAND1, FHOD3, UBE2M, TOX, TUB, TLE3, LSM4, FAIM2, BORA, PRMT3, SMYD2, DOK4, SYN3, HOXD8, CCND1, TRIL, CACNA2D1, PLXNA2, ASCL1, PROX1, RNF150, TBC1D9, RFC3, ASAP2, SSUH2, CLPB, TPM1, ACTN1, TSSC4, FBP2, GOLGA7, CIC, MAML3, KCNQ2, MAP3K13, ZNF608, PLXNA4, ENO3, GAP43, SHC1, SATB1, OPRD1, ENO2, ANK2, HHAT, CDC42EP4, ARVCF, SLC2A1, CDK6, ICOS, SLC6A5, PDGFRB, NARS2, CDKN2C, PRSS12, TTC8, KHK, BDNF, DCLK2, INPPL1, CRY1, GNG2
Column: mmc2.pdf-69-ICA1
Caption: Multimedia component 2

Genes (78): SULF2, EFNA5, HSP90AB1, RCC1, NRIP1, KDM6B, CDC42EP3, VWF, PPP1R12B, SLC18A1, GATA3, PDZRN3, MGAT5, LFNG, ANO5, MMD, CBR4, UMAD1, NPY, DUSP6, ASTN2, GPR176, SLC6A5, PTGIR, SEM1, TTI1, NEK1, SLA, CLK3, ADORA2A, E2F1, SYNPO2, IRF2BP2, URI1, TMEM100, THADA, CHCHD3, CHRNA7, ARK2C, NRROS, CEP44, ADGRL2, COLEC11, SORCS1, LINGO1, GNAS, TMEM18, PTCH1, KCNH2, PARD3B, PLEKHG6, ADGRB2, VAV2, SKIDA1, CBFA2T2, RALGDS, SMYD3, PACRG, MAML3, PCDHGC5, HEYL, CRACD, KRT19, TIMP2, SSH2, KIF26B, ADD3, ADAM12, RBMS1, MYH15, AP1G2, ADRA2A, GMPR, TEAD1, PLXNA2, RHOU, HHAT, PSMC5
Column: mmc2.pdf-70-SPSB4
Caption: Multimedia component 2

Genes (82): CDC42SE1, CPNE8, RBFOX2, VAV2, PCYT2, UBE2U, DIABLO, MTA2, TMEM220, ZNF580, CEBPG, MMAB, BUB3, MYT1, SH2D6, CCDC60, IGSF9B, KLF16, CHRNA7, XXYLT1, ACVRL1, SOX11, C2CD4A, PLPPR4, UNC5A, CCR7, PSD, MCC, PRR23E, TRIM8, SFRP1, LIMD2, MSI2, STX2, SRRM4, JARID2, EFR3A, NPRL2, NARS2, TBC1D2, SRC, ANO5, DPT, MNT, LRRC63, NFIB, SMARCA2, MRPL24, ID2, VLDLR, ASCL1, CD177, BEGAIN, TLE3, IGFBPL1, SMAD7, PDCD6IP, PYY, LRRN3, BCOR, TDRD15, KIF26A, NTN3, CYRIB, ARAP3, DACH1, TUBB1, CLIP4, SMAD9, ETV1, MEIS2, CNTN1, CPA1, ZNF512B, ISLR2, FADS2, SGIP1, CNIH2, CIROZ, RBM20, BCL2, KCNG1
Column: mmc2.pdf-71-RAPGEF1
Caption: Multimedia component 2

Genes (77): PTMS, SLC24A2, ZC3H4, NEURL1, C11orf98, EIF2B4, TOB1, MAPK8IP1, NOCT, EIF4A1, KRT7, KCTD16, SYTL3, CYTH1, RBP1, FIGN, ANGPTL2, PARVA, RHOT2, MRPL53, ZNF704, SHB, KCNK9, LDB1, MAN1A1, ABLIM1, CALM2, ID3, SRRM4, IGF2BP3, SCOC, ZNF775, MICAL2, TGM2, ARHGEF17, CELF3, HSPB8, LRRN2, GALNT2, RAG2, H4C9, ZNF462, KRTAP19-8, TEX44, NFIB, DMRTA2, MTSS1, HSD17B12, NELFCD, BEND5, TEX14, LUC7L3, ZBTB18, DMAC1, MYT1, CBX8, CTBP2, MFAP4, RYBP, OMP, LTBP3, CHD7, CORO2A, C9orf72, AKAP6, RSPRY1, VAMP3, FIZ1, RNF34, SULF2, LRRC10B, PCM1, CDC42EP4, SCG2, RXRA, EYA1, STAC
Column: mmc2.pdf-72-OSBPL5
Caption: Multimedia component 2

Genes (72): MAPK12, MAP7D1, LMNA, CACNG1, ARAP1, CHSY1, RIMS3, VPS53, BDH1, FAM184A, GPS2, PPM1D, CCDC167, SHD, KCTD16, ATP6AP2, TLX3, PACRG, PDCD6IP, RBM43, ZMYND8, FMN1, SLC2A1, KLHL13, SKP2, CDR2L, ARHGAP36, BIN1, SLC35F6, NME1, IL11RA, ASIC4, NCS1, DMRTB1, TSPAN18, ANO5, ANTKMT, SLC35G6, LSM6, ST8SIA2, NAV2, NELL1, ZNF827, TMEM132D, PDE3A, ACOT11, KIAA1614, SSBP4, C7orf33, C8orf48, PKHD1, NDFIP1, HAND2, FBLN2, FHOD3, CDK5R2, LRCH1, FSTL4, PXDN, NFASC, GIPR, MRPL33, ARK2C, CNKSR3, IER5, MKNK2, COL22A1, MMP17, SREBF1, BCL11A, MAGEF1, PLA2G6
Column: mmc2.pdf-74-PTPRM
Caption: Multimedia component 2

Genes (10): KCNG1, CLMN, PGAP1, FAM107B, CD63, TSPAN9, CCDC68, SHISA3, MYO18B, KCNS3
Column: mmc2.pdf-75-LINC01250
Caption: Multimedia component 2

Genes (22): DUSP8, COL4A1, AKT3, GAPDH, CHRM2, CAV1, HAND2, GATA3, ITGA2B, ITGB8, NGFR, ITGA1, EGFR, TGFBR2, COL6A2, COL1A1, CACNG4, CHRM1, YWHAZ, MEIS2, TTC8, PHOX2B
Column: mmc2.pdf-76-Unnamed_0
Caption: Multimedia component 2

Genes (101): NPY, EFNB2, ANGPT1, VSNL1, SERINC5, CORIN, ANXA2, LUM, NOTCH3, TTC8, COL22A1, MARCHF4, NTAQ1, DAND5, CLSTN2, KCTD10, TAGLN3, CYGB, AGRN, SCRT2, NGFR, DEK, IL6ST, LITAF, CELF3, MT1F, CHST8, PDLIM5, PAQR8, KCNK2, BMPR1B, GRIA4, PLCB1, AHNAK, ZNRF3, MARCHF11, SPOCK1, ASCL1, EEF1A2, TYMS, IRAG1, YWHAZ, ADAMTS2, ZNF704, CHSY1, FRMD6, SFRP1, NID1, SCD, SERPINE2, TSC22D3, PSAT1, PCSK1N, IL13RA2, NIPSNAP2, PRSS12, JAZF1, XKR7, SERTM2, MDGA1, CDCA7L, NT5E, CHGB, WWC2, TSPAN11, DCN, EGR1, CNN3, LRP1, DPT, CD9, SSPN, TMTC2, TXNRD1, IFT70B, SPCS3, COL6A2, MAOA, IER3IP1, TENM4, ABCA12, SORBS2, TMEM200B, SCPEP1, NEFM, VSTM4, ABCB1, KCTD16, BMP5, BMP7, OSTC, VASH1, C7, SCRT1, CACNG4, SNAP25, POPDC2, HS3ST2, CPLX2, CBX3, NELL1
Column: mmc2.pdf-84-ensembl_gene_id
Caption: Multimedia component 2

Genes (93): ANGPT1, XKR7, MARCHF11, COL6A2, DCN, CPLX2, PAQR8, C7, IRAG1, IL6ST, MT1F, IER3IP1, PRSS12, COL22A1, SERPINE2, SPCS3, NT5E, DPT, CORIN, BMPR1B, MARCHF4, AKT3, CD9, EEF1A2, POPDC2, SFRP1, FRMD6, TENM4, NELL1, NPY, VASH1, PCSK1N, NEFM, ZNF704, CNN3, IL13RA2, SPOCK1, CHSY1, VSNL1, PSAT1, CHGB, ABCA12, SERINC5, JAZF1, EFNB2, TMEM200B, SSPN, SCD, BMP7, SNAP25, WWC2, MAOA, PDLIM5, HS3ST2, NID1, SCRT2, LITAF, ASCL1, TYMS, CDCA7L, TTC8, EGR1, NGFR, ZNRF3, SCRT1, TSC22D3, CHST8, DAND5, CBX3, AGRN, DEK, CELF3, ANXA2, NOTCH3, TXNRD1, BMP5, PLCB1, GRIA4, ABCB1, CYGB, SORBS2, CLSTN2, MDGA1, NTAQ1, VSTM4, AHNAK, SCPEP1, SERTM2, LRP1, TSPAN11, TAGLN3, LUM, NIPSNAP2
Column: mmc2.pdf-84-Gene_Name
Caption: Multimedia component 2

Genes (101): MREG, ITPR2, ZNF467, UBXN2B, TUT1, MT1E, ARHGAP29, ACTL6B, NEK7, NFAM1, KCTD12, ARFGAP3, PTPRC, LGALS3, SH3BP4, MAP7D2, CDK2, CHST15, MCAM, YRDC, THSD7B, MTX3, TMEM273, PXDNL, DDAH1, S100A10, PHACTR2, FREM1, RELN, PDGFD, SYN1, CHRM2, STMN4, FEZ1, PKHD1, ASPHD1, GREM1, HMGCLL1, CCSAP, RANBP17, MT1X, FMC1, RAB27B, CYTL1, APLP1, MPPED2, LMAN1, BTBD17, MFAP3L, PDLIM3, ARHGAP26, TBC1D8, NINJ1, SDC2, MAPRE3, YPEL1, LOXL2, CDH7, SH3BP5, LRRC8C, TMEM120A, CDON, KCNMA1, ASPNAT, MAP7, GFRA1, POC1B, NANOS1, UBE4A, RAB3A, SYT9, NRROS, PRUNE2, KCNK1, GPD1L, B3GALNT1, SCARA3, KAZALD1, ADGRB1, GALNT6, CAMKMT, MRAP2, B3GAT1, LBX2, ALDH3B1, RTL1, HDDC2, KLF15, FBXO2, TIMP3, SYPL1, FBXL7, INSYN1, CNKSR3, UBE2E2, TRAPPC14, PIR, PACSIN3, TMEM151B, SYNE3, TNS1
Column: mmc2.pdf-85-ENSG00000089289
Caption: Multimedia component 2

Paper: PMC10311050 (part 2 of 3)
